Source: Rummagene, which extracts columns of genes from supplementary tables. Genes are given as human symbols even where the study used another organism, and not in the table's order.

Genes (5): C2, C3, C4A, C5, C6
Column: 41598_2020_Article_58184.nxml--Sample_code
Caption: the investigation in the liquid feed are the chitosan precursor concentrations in acetic acid **1**  Mean size of chitosan particles prepared under various precursor concentrations in a fixed flow rate of air: 0.075 L/min and inlet temperature (Tc): 130 °CC1C2C3C4C5C6

Paper: PMC6981135
